Paper: PMC12246804
Gene lists read by software from the paper's tables and supplementary files (Rummagene). Names were converted to human gene symbols, whatever the organism studied; row order is not kept.

Column: ohpd-23-371.nxml-Table_1-Groups; ohpd-23-371.nxml-Table_2-Groups
Genes (5): BAG6, C6orf47, GPANK1, CLIC1, PRB3
